Source: Rummagene, which extracts columns of genes from supplementary tables. Genes are given as human symbols even where the study used another organism, and not in the table's order.

Genes (48): H1-3 CDT1 MCM10 H2AC17 MCM6 TK1 H1-4 H2AC4 ORC1 CDKN3 RAD51AP1 MCM5 MND1 E2F8 PLK1 PBK FANCD2 MCM4 GINS3 RAD51 MAD2L1 CCNA2 GINS1 PLK4 MCM2 TOP2A RFC3 CDC6 BUB1 XRCC2 MCM7 CDC25C GINS2 CDC25B H1-1 EXO1 CDC45 H1-5 H2BC3 GINS4 CENPE MCM3 CCNB1 H2AC12 H2AC13 RFC4 CCNE2 CDC25A
Column: aging-15-204743.pdf-1-Unnamed_1

Genes (30): H3C7 H2AC21 KIF20A H4C4 HJURP MND1 SPAG5 PCLAF NUF2 HMGB2 NDC80 H2BC14 H3C11 NCAPG2 H3C1 SPC25 H2BC12 H2BC13 KIF2C KIF22 NUSAP1 H3C2 H3C12 KIFC1 SMC4 H3C10 KIF15 SPC24 KIF4A KIF18B
Column: aging-15-204743.pdf-2-HIST1H2BH

Genes (215): CENPK ESPL1 CENPF EZH2 PLA2G4A HJURP KIF11 RPL39L NCAPG2 CCNF AIF1L PIMREG BRCA2 PCLAF H1-4 NUF2 PLK4 DOK5 CDCA7 EXO1 CENPE TK1 SLFN11 KIF18B PTTG1 CDC6 PTGS2 BIRC5 SACK1D ALDH1A2 MYBL2 TACC3 TMEM97 H3C2 TRIP13 CYB5R2 H3C8 MND1 MCM5 PLK1 NID2 BUB1 H3C4 KIF20B NPR1 FANCD2 H2BC12 FOXM1 AURKB SPC25 CHAF1B MCM10 CIT DEPDC1 SCD H2AC17 APOBEC3B TMEM106C CDC25A SHCBP1 ITGB3BP SULF1 H2BC17 UHRF1 CKAP2L GINS1 KIFC1 ACAT2 MCM2 PHGDH SLC38A5 CDC45 CENPA PHF19 CENPU NDN DEPDC1B CEP55 TROAP FAM111B RAD51AP1 H3C11 NCAPG CDCA5 HMGB2 KIF23 H2AC13 HMGCS1 SGO1 H2BC3 GTSE1 KIF15 MTFR2 H3C7 GAL H3C12 SPC24 ORC1 CDKN3 FASN LITAF H3C1 SUV39H1 HLA-DPA1 ASF1B CCNB1 H2AC12 CDCA2 RAD51 CDC20 ATAD2 TCF19 UBE2C SGO2 H3C10 NDC80 KIF22 ASPM TICRR MTFP1 EMP2 E2F8 MAD2L1 XRCC2 PSRC1 FXYD6 CCNA2 CDCA3 TSPYL5 ANLN H1-3 SERPINB2 TSPAN7 PKMYT1 ITM2A TPX2 H2AC21 KNL1 ARHGAP11B NUSAP1 RFC3 MCM7 DTL PRIM1 SKA1 SKA3 IQGAP3 TMPO KIF4A RAD54L PLAC8 PRC1 MASTL RRM2 H2BC13 MKI67 HLA-DPB1 HELLS HPDL PALD1 KIF4B GINS3 GIPC2 H2AC4 CENPI H1-5 DHFR H2BC14 RBL1 RBP1 CPE MEOX2 KIF14 BUB1B PBK SFXN2 RFC4 MCM6 MELK SMC4 HSPA2 CLSPN KIF2C GINS2 CDH11 H2BC9 GINS4 H1-1 H4C4 SPAG5 CDT1 NCAPH TMEM88 TTK ETV4 LMNB1 CDC25C RACGAP1 KIF20A CCNB2 ERCC6L GMNN ZWINT DLGAP5 WDR76 CENPM ARHGAP11A CDCA8 MGMT CFI CCNE2 TOP2A FST MCM4 RRM1
Column: aging-15-204743-s002.xlsx-Sheet1-Supplementary_Table_1_p53-DREAM_and_RB_E2F_genes_were_downregulated_in_replicative_and_TNF-α_induced_senescence
Caption: and repair, and formation of chromatin structure was decreased in senescence (Figure 5A and **Supplementary Table 1**)

Genes (189): RGS5 H4C11 H2AC17 HJURP CITED2 BGN MCM3 CDC25B DSCC1 KRT7 CDKN3 TMT1A PIMREG RPL39L H3C11 H1-1 BPY2 MEST TNFRSF10D GABBR2 DUSP23 TUBA4A KIF4A KIF20A ARHGAP11A ASF1B PCLAF KRT19 SPAG5 KRT80 TBC1D8 NUSAP1 H2AC13 TCF19 WDR76 NCAPG2 BMX H3C7 ZDHHC13 H3C10 GINS2 H4C4 CDT1 NEGR1 CDC6 AASS RRM2 CD302 H4C6 H2BC14 E2F8 SKA3 KIF15 H2BC12 NUF2 MMRN1 CDY1 TMEM106C H2BC13 ECI2 TMEM163 RPS4Y1 PRICKLE1 TPX2 CENPI KIF2C C19orf33 LHX6 RPS4Y2 NOS3 RNASE1 PIK3CG CCNE2 DDR2 DTL CCDC190 LY6K MCM10 H2AC21 ABI3 H3C1 KIF18B H3C2 TEX30 MPZL2 RAB3B MAOA DEPDC1 RUNX1T1 AKR1C3 H3C12 HMGB2 HLA-DPB1 MCM5 DAW1 TMSB15A LYVE1 MLIP TCN2 GPR39 MFNG POLR1E NDC80 ADIRF IGFBP2 H4C2 HTR1B SLAIN1 TACC3 OR4P4 RGS4 PCDH10 GIMAP7 FANCD2 DDX3Y MYRIP FAM111B H2AC4 BMP4 GLRX USP17L2 GIMAP6 MCM7 MYBL2 H4C12 UHRF1 MGP PHF19 GIMAP4 H1-4 G0S2 CENPU DUSP4 RAD51AP1 CENPV ALDH1A2 CADM3 MGARP LYPD1 EDIL3 FOXM1 H2AC12 DLG1 EIF1AY EMCN NUDCD2 MCM6 H1-3 SEMA3F SPC24 H2BC9 H1-5 KRT18 H3C13 PBK GGT5 CDC45 GBA2 LMNB1 PLXNA4 TK1 GINS1 CCNB1 DIRAS3 AK5 H2AC15 ACAT2 VWF DHFR PCDH7 ALDH1A1 MAP2K6 DLGAP5 ANTXR1 PLK4 MAD2L1 SPC25 ARHGAP11B RGS7BP H2BC3 CGNL1 CDCA7L PHGDH MMP16 PIR KIF22 RAD51 MND1 KIFC1
Column: aging-15-204743-s002.xlsx-Sheet1-Unnamed_5
Caption: and repair, and formation of chromatin structure was decreased in senescence (Figure 5A and **Supplementary Table 1**)

Paper: PMC10258023
